Paper: PMC13740330
Gene lists read by software from the paper's tables and supplementary files (Rummagene). Names were converted to human gene symbols, whatever the organism studied; row order is not kept.

Column: v1.xml-Table_2-TF
Genes (10): E2F1, STAT1, E2F2, FOXF1, IRF1, HIVEP2, E2F4, E2F3, MYC, REL

Column: v1.xml-Table_3-Target
Genes (10): CDC25A, CDC6, MCM5, E2F1, MCM2, MCM4, MCM7, MCM6, CHEK1, MCM3
